Paper: PMC6372619 (part 3 of 5)
Source: Rummagene, which extracts columns of genes from supplementary tables. Genes are given as human symbols even where the study used another organism, and not in the table's order.

Column: 41598_2019_38528_MOESM2_ESM.xlsx-Gene_List_forGO-P71V
Caption: Supplementary Dataset For Figure 2
Genes (111): ABCD1 AFF4 AKAP10 AKR1B1 ALDH1A3 ANPEP ATAD3A ATF3 BGLAP BHMT2 C1orf54 CASQ1 CCL14 CHAC1 CORO1A CTDSP1 CYP2B6 DBF4B DDIT4 DEPTOR DLK1 DNMT3L DUSP5 EFNB1 ENO3 ERO1B EYA3 F8 FASTKD4 FBXL8 FOLR1 FRMD8 FXYD5 GJB1 GLS2 GLTP GNRH2 GPC3 GPX2 GSTM4 GTF2A1 H2AC17 H2BC17 H4C8 HAUS2 HLA-DRB1 HOXC11 HSPA6 ID3 IGFLR1 INHBE JUNB KIR2DL3 KIZ KLHL12 KRT23 LILRB1 LIMD1 LRRC49 MCOLN3 MKRN1 MOB3B MYL2 MZT2A NHERF2 NOS1AP NPIPB15 NUP214 OR1F1 OR7A5 PBX2 PEAK1 PFDN6 PITX3 PLA2G10 PRRC2A PSORS1C2 RAC3 S100A2 S100A8 SERPINA2 SLC16A6 SLC25A40 SLC6A7 SLC7A7 SNAI2 SPP2 STAG3 SUPT3H TAF15 TAF4B TANC2 THUMPD2 TMEM62 TMUB2 TNKS TONSL UGGT2 ULBP2 VWA7 WDCP ZCWPW1 ZFHX3 ZMAT3 ZNF205 ZNF253 ZNF282 ZNF365 ZNF44 ZNF518A ZSCAN9

Column: 41598_2019_38528_MOESM2_ESM.xlsx-Gene_List_forGO-P72V
Caption: Supplementary Dataset For Figure 2
Genes (114): ABCG1 ACKR3 ADM AKR1B1 ALDH3B2 ARC ARFIP2 ARID4B ASCC1 BAMBI BCL3 C1orf115 C2CD2L C3orf52 CAMK2N1 CANT1 CDK18 CERK COL9A2 CRNKL1 CSDC2 CYP2A13 CYP2J2 DDIT4 DIO3 DNAJC22 ECT2 EPHA4 EPS8L1 ERBB3 ERGIC2 EYA2 FBXO46 FGFR4 FNBP4 FOSL1 GALNT10 GDPD3 GRAMD2B HERPUD1 HEXIM1 HK2 HMOX1 HNRNPA0 HOXC6 IDH3A IER3 IRS1 KCNMB4 KRT81 KRT86 LY6D MAFB MEX3C MKRN1 MOAP1 MPPED2 MYBL1 NDUFA5 NECTIN2 NIPSNAP2 NR4A1 NRP1 OSBPL10 OXTR PBX1 PCDHB12 PCP4 PCYT2 PDGFB PLCB4 PMAIP1 PMEPA1 PPL PRODH PUS3 RAP1GAP RCAN1 RET RFX5 RUSC1 S100A14 SCNN1A SDC4 SH2B3 SLC19A2 SLC25A36 SLC2A10 SLC7A11 SNRPF SOS1 SOX4 SPATA2L ST6GALNAC4 STEAP3 SUOX TCFL5 TDRD1 TENT5A TGFB3 TJP2 TOB1 TOM1L1 TRIB3 TRIM3 TRPS1 UBQLN2 UST VPS37B YIPF1 YWHAH ZC3H12A ZNF354A ZNF562

Column: 41598_2019_38528_MOESM2_ESM.xlsx-Gene_List_forGO-P73V
Caption: Supplementary Dataset For Figure 2
Genes (112): ACTL8 ACTN4 AKR1B1 AKR1C2 ALS2CL AMOT ANP32A AP1S1 APOC1 BAG4 BGLAP BIRC3 BNC1 CAMTA2 CDC40 CDH22 CISH CPM CRMP1 CTDP1 CYP1A1 CYP4F8 DDT DLST DMBT1 DUSP8 DYNC2H1 EEF1D EPAS1 ERCC2 ESRRA ETV3 FANCE FBXL4 FBXO46 FOXH1 GABPA GAN GDAP1 GDF15 GLDC GNL1 GNPDA1 GPNMB GRIP1 GRM4 HAPLN1 HDAC4 HERC1 HIRA HNRNPK HOXC10 IRF9 ISCA1 KCNJ14 KCNMB4 KLF2 LGALS9 LRRC23 MAP2K6 MAP3K1 METTL4 MYL5 MYLK NIPAL2 PAQR6 PCDHB6 PFDN6 POLR2J PPM1E PPP3R1 PRPF38B PRR3 PSCA PSG4 RAB40C RGS2 RIMS2 ROCK2 SCYL2 SGCG SIDT1 SLC1A3 SLC39A7 SMCO4 SP2 SPARCL1 STMN4 SUPT3H TGFB3 THBS2 THNSL2 TJP3 TMEM165 TMEM94 TNFRSF8 TNNT1 TOM1L2 TRAPPC2 TRMT2A TSPAN1 TUBGCP5 UPK3B WFDC2 XRCC2 ZC3H11A ZDHHC13 ZNF227 ZNF324 ZNF551 ZNF692 ZNF85

Column: 41598_2019_38528_MOESM2_ESM.xlsx-Gene_List_forGO-P74V
Caption: Supplementary Dataset For Figure 2
Genes (110): ABCB6 ABCC4 AIM2 AKAP10 AKR1C2 APOBEC3C ARHGAP4 ARL4D AZU1 BACE1 BCOR CCDC6 CD53 CD8A CLDN11 CNTNAP1 CPZ CSNK1G1 CSRP2 CTRL CTSF CTSV CYP2A7 DHX57 DNAAF1 DNALI1 DNM1 DPF1 DUSP5 DUSP7 ENTREP1 EOGT FBXO2 GDF15 GLS2 GRIK1 GSTP1 H4C6 ICAM4 IPO8 IQCC KATNIP KCNA5 KIRREL1 LIG4 LMNB1 LRRC17 LYN MAFB MAT2A MORN1 NPL NRBF2 NUPR1 NXF3 OR10H1 OTUD3 OXTR PARP8 PAX7 PCDHB13 PCYT1A PDP1 PGLYRP4 PLA2G10 PLEKHB1 PPP3CC PRAME PRSS22 PSG4 RAB30 RASA2 RBMS3 RLN1 RND1 ROBO4 RPS6KC1 S100A12 SERGEF SIM2 SIT1 SLC22A14 SLC27A6 SLC3A1 SMCO4 SOS1 SPOUT1 SRCAP SRGAP2 STAC STAG3 STMN3 TBC1D2B TESC TET3 TF TRPM6 TRPV5 ULBP2 USP36 VPS33A VTN ZFP30 ZNF227 ZNF318 ZNF329 ZNF467 ZNF701 ZSCAN2 ZXDC

Column: 41598_2019_38528_MOESM2_ESM.xlsx-Gene_List_forGO-P75V
Caption: Supplementary Dataset For Figure 2
Genes (109): ABCD1 AEBP1 AIPL1 AKR1C1 AKR1C4 AMELY ATF3 ATP11A BAG4 BAZ1B C1D C9orf40 CACNB4 CAPG CASD1 CBL CCDC68 CEACAM5 CHRNA3 CORO1A CPM CRIP1 CRYBG3 CUX2 CYP26A1 CYP2A7 CYP4F2 DAZL DDX51 DENND5B DGAT1 DMC1 FAHD2A FBP2 FXYD5 FYCO1 GAGE1 GALK1 GDAP1 GDF15 GK HMGCL HRH2 HROB KCNF1 KIR2DL1 KLHDC10 KRT3 LARGE1 LGALS9 LILRB1 LPCAT3 LRAT LRRC1 LTBP2 MAFF MAGEB3 MAP1S MAP3K6 MCOLN1 MCOLN3 MVD MYLIP NUDT6 OLFML2A OTOF OVOL1 PCDHB11 PDE3B POLH POLR2J PPP2R5A PRAMEF11 PRR36 PRSS3 PTK6 QSER1 RAB8B REST RIN2 RNF141 RPS4Y1 SDAD1 SERHL2 SERPINE2 SHPK SLC39A1 SLC6A13 SLC6A14 SMAD4 SPINK4 STK16 STX17 SYT17 TAGLN3 TCIRG1 TENT5C TGFBI TM4SF20 TRIM68 TRMU TTC12 XRCC2 ZC3H12A ZNF165 ZNF37A ZNF573 ZNF592 ZNF652

Column: 41598_2019_38528_MOESM2_ESM.xlsx-Gene_List_forGO-P76V
Caption: Supplementary Dataset For Figure 2
Genes (118): ADM ALDOC AMIGO2 AMOT AMOTL2 ANGPTL4 ANKZF1 ARMCX1 ATF7IP B3GALNT1 BHLHE40 BIK BNIP3 BNIP3L CCN5 CCNG2 CDC20 CHSY1 CITED2 CPOX CXCR4 DAAM1 DDIT4 DDX41 DHX40 DKK1 DNAJB9 EEF1AKMT3 EFNA3 EGLN1 EGLN3 ENO2 ERO1A FAM162A FAM216A FOS FOXD1 GBE1 GDF15 GJA1 GRPEL1 GYS1 H4C3 HIGD1A HILPDA HK2 IGFBP3 INSIG2 IP6K2 JAG2 KDM3A KDM5B MSX2 MXI1 N4BP3 NAMPT NARF NDRG1 NOL3 ORAI3 OVOL2 P4HA1 P4HA2 PAM PDGFRL PDK1 PEX11A PFKFB3 PFKFB4 PFKP PGK1 PGM1 PIAS2 PLAC8 PLOD2 PNRC1 PPFIA4 PPME1 PPP1R3D PRSS53 QSOX1 RAB20 RBPJ RIOK3 RLF RRM2 SAP30 SCARB1 SERTAD2 SFXN3 SH2B2 SLC2A1 SNAI2 SOX9 SPAG4 SPRY1 STBD1 STC1 TAF9B TDRD1 TENT4A TFRC TGIF1 TLCD3A TMEM45A TNFAIP8 TNIP1 TUBD1 TXNIP VEGFA VLDLR WSB1 YEATS2 ZFP36L1 ZNF274 ZNF292 ZNF395 ZNF654

Column: 41598_2019_38528_MOESM2_ESM.xlsx-Gene_List_forGO-P77V
Caption: Supplementary Dataset For Figure 2
Genes (112): ABCB8 ACTL8 ADAMTS12 AGO3 ALAS2 ALX4 APPL1 AQP7 ARID5A ASGR2 ATP2A1 ATP7B ATXN7L1 BCL2L11 CACNG1 CASD1 CCR5 CETP CFAP46 CKM COL9A2 CORO1A CYP2A7 DAAM2 DCAF17 DEFA4 DLX5 DNA2 DNAL4 DNALI1 DUSP5 E2F5 EEF1AKMT3 EGR3 FAAP100 FHL3 FLVCR2 FOSL1 FPGS GATB GLTP GNA12 GRM4 GYS1 HECTD4 HMGB3 IFIT1 IFT70A INS ITM2C JHY KIFAP3 LRP3 LY6D MAGEA4 MCOLN1 MEFV MINAR1 MSX1 MYF5 NCF2 NEDD4 NEUROD6 NGFR NPY4R NUBPL PADI3 PAGE1 PCDHGA10 PDC PDLIM2 PECR PGGT1B PLA2G4C POLD1 POLH PPP1R3C PRKAB2 PRR7 PSG4 RABGAP1L RAD51D RPRM S100A8 SELL SERPINI1 SH2B3 SLC1A7 SLC35E2B SLC6A3 SMARCAL1 SMCO4 SNAI2 SORBS2 SP1 SPIB STAG3 STK17B TLK2 TMEM39B TRPM8 TTC38 TUBA4A TXNIP UCP1 VAV1 WLS YJU2 ZFHX3 ZNF26 ZNF407 ZNF552

Column: 41598_2019_38528_MOESM2_ESM.xlsx-Gene_List_forGO-P78V
Caption: Supplementary Dataset For Figure 2
Genes (107): ADRA2C AFF4 AGPS AMOT AP1S1 AQP7 ARHGAP15 ARHGAP4 ARL15 ATP6V1F BAG4 BRAF CAMK1 CCDC92 CCL14 CLEC5A CLK3 CORO1A CRIP1 CRISPLD2 CSNK1G1 CYP27B1 CYP2C19 CYTIP DCAKD DDIT4 DDX51 DNAJC17 DRC8 EHHADH EML2 ENPP1 EXOSC10 EYA4 FANCC FBXO38 FOSL1 FOXL1 FRG1 FRMD8 GJB1 GLDC GRM4 H1-2 H1-3 H3C4 HCRTR1 HMG20A HOMER2 ITPKC KCNK7 KLKB1 LARS1 LGALS9 MAN2B1 MAP4K2 MAT2A MATCAP2 MBNL3 MBTD1 MBTPS2 MST1 MTNR1B NME6 NOS2 NPIPB15 NPY5R NRSN2 OR2F1 OSTF1 PIP PKD2L2 PLCD1 PLEKHG6 PRKX PRRG4 PRSS16 PTMS RABL3 RFX7 RNF123 SAMHD1 SEC14L5 SERHL2 SGPP1 SKA1 SKIC2 SLC22A14 SLC25A37 SLC6A13 SMU1 SSX1 STK16 TAGLN TENM3 TMCC2 TRAF6 TRIM45 TTC12 TUBGCP5 TXLNG USP36 VIL1 WHR1 ZNF197 ZNF749 ZNHIT2

Column: 41598_2019_38528_MOESM2_ESM.xlsx-Gene_List_forGO-P79V
Caption: Supplementary Dataset For Figure 2
Genes (110): ACYP1 ADM ADRB2 AKR1B1 ALG12 AMBP ANO10 ANP32A AOC3 APOM AQP7 ARHGEF10L ASPSCR1 ATXN7 AURKC BBC3 BFSP1 BHLHE41 C1orf115 C9orf40 CACNA2D2 CAD CAPRIN2 CCDC170 CCDC28B CCNE2 CD27 CD3D CDH16 CDK14 CEP85 CNNM4 CRABP1 CSNK1E CTBS CXADR CXCR2 CYP1A1 DSG3 EAF2 ECH1 EMSY EPHA1 EPS8L3 ERCC6 FOSL1 GABPA GEM GJA1 GTF2A1 H1-3 H2AC17 H2AC8 H3C4 IBSP IL23A IQSEC2 KLF3 KLHDC10 LETM1 LPCAT3 LSM14B MAP3K20 MBTD1 MCMBP MEFV MKRN3 NAGLU NAV2 NXPH3 OAZ3 OGFRL1 OPN3 OTUB2 PARD6B PBX1 PC PCDHB12 PROS1 PRSS22 PTK6 QTRT1 RNF31 ROCK2 S100A8 SEC61A2 SGK1 SLC6A8 SMU1 SOCS7 SOX3 SSTR4 SSX1 STAG3 SYBU TGFBR3 TNFRSF4 TRAIP TRHR TTC31 TUBA4A TXNIP UBIAD1 UBXN2B UBXN8 WNT7B ZFTA ZNF253 ZNF44 ZSCAN2

Column: 41598_2019_38528_MOESM2_ESM.xlsx-Gene_List_forGO-P80V
Caption: Supplementary Dataset For Figure 2
Genes (111): AGPAT3 AP3M2 APOBEC3B APOC2 AXIN1 C1D CA14 CCNO CCT8L2 CD1B CD82 CEBPA CHM CLDN15 CLDN6 CLDN9 CNNM2 CORO1A CPT1A CYP4A11 DCBLD2 DHRS11 DUSP5 ELL2 FEM1B FFAR2 FOSB FOSL1 GAGE1 GCNT1 GJA1 GK GLDC GUCY2D H1-2 H2AC17 H3C4 H4C5 HAAO HHLA1 HSD17B1 HSPA6 IFI6 INF2 IPO13 IPPK ITGA2 JCHAIN KAZALD1 KIAA0319L KMT5B LAMB3 LEFTY1 LIN37 MAP3K1 MAS1 MCOLN3 MEPE MFAP2 MRAS MT4 MYL5 MYL7 NDUFAF7 NFIX NME6 NPTXR NPY5R OLFML3 OR10J1 PAFAH1B2 PCDHB13 PGGT1B PHC2 PHF21A PLLP PODXL2 PPP1R26 PPP1R3C PPP4R2 PRB4 PRSS16 RBM19 S100A8 SERHL2 SH2D4A SLC1A7 SLC22A14 SLC37A1 SLIT2 SNAI2 SNCB SOX3 SP2 STAT4 TAF4B TASOR TAT TNS2 TRMT2B TSKU TSPAN5 TUBA3C TXNIP USH1C VRTN ZNF140 ZNF557 ZNF787 ZNF816 ZSCAN5A

Column: 41598_2019_38528_MOESM2_ESM.xlsx-Gene_List_forGO-P81V
Caption: Supplementary Dataset For Figure 2
Genes (108): ABCC4 AK5 ANXA1 APOL5 ARSF ATAD3A B4GALNT1 BBS1 C1orf174 CACNB4 CCL4 CD19 CD3D CD7 CDHR2 CDK9 CEACAM5 CHPF CLDN17 CLTCL1 CNN1 CPA4 CPED1 CRIP1 CST7 CTNND2 CYP2A7 DDX50 DDX51 DNASE2B EFNA2 EPHX2 EVX1 GGTLC1 GLTP GSTA4 H2AC4 H3C4 H4C4 H4C5 HDAC9 HNRNPCL1 HOOK1 HOXA10 HSPA6 ID2 ID3 IFIT1 JUN KCNN3 KLF2 LGALS4 LHPP LRRC41 LYPD1 MAN1C1 MARK2 MAT2A MUC2 MYH7 MYL11 MYO1E NAGLU NME5 NPY NXPH3 ONECUT2 ORC1 OSM PCDH11Y PDZD7 PIGL PISD PLA2G3 PLAAT2 PROM1 PSCA PSMB10 RLN2 RPL3L RPS6KC1 RWDD2A SGK1 SIGLEC5 SKAP1 SLC16A6 SLC30A3 SLC35H1 SMYD5 SPATA7 TCL1A TESMIN THNSL2 TICAM1 TLR6 TMOD3 TPRA1 TRDMT1 TRIM48 TRPM2 TRPM8 TULP1 VAC14 VIM VWF ZNF365 ZNF654 ZNF787

Column: 41598_2019_38528_MOESM2_ESM.xlsx-Gene_List_forGO-P82V
Caption: Supplementary Dataset For Figure 2
Genes (111): ADORA2B AHCTF1 AKR1C2 APLP1 AR ARHGAP44 BCL2A1 BCR CAMK1 CCDC81 CD38 CD48 CENPC COX6A2 CSRP2 CYP21A2 CYP27B1 CYP4F2 DCAF10 DNAH17 DNASE1 ECEL1 ETV3 EYA2 F8 FAM169A FAM234B FGF9 FGFR4 FGGY FKBP14 GDF15 GLTP GPR75 GPR87 GUCY2F GUF1 H1-3 HDAC4 HIVEP1 HPX HSD17B11 HSPA6 HTR1E IFT74 IRX4 ITPKC KCNV2 KDM4C KLF2 KLHL7 KYAT1 LETM1 LGALS9 LMNB1 LTBP2 MBTD1 MEFV MOXD1 MSMB MST1 NALF2 NUP42 OBP2A PADI3 PAX7 PBX2 PDE11A PDE1B PDE1C PPIP5K2 PRSS3 PSG4 PSPN PTEN PTK6 RAB3IL1 RNF123 RORC RPL10 RPS6KC1 SARS2 SCML2 SCPEP1 SERPINA3 SIX6 SLAMF7 SLC17A9 SLC1A7 SLC20A2 SLC39A7 SMG5 STAG3 STX5 TAF13 TBL1XR1 TESMIN TGFB1 TGFB2 THNSL2 TMEM132A TRAIP TSPAN5 TUBA4B TUBGCP5 ZBED4 ZBTB43 ZNF165 ZNF253 ZNF35 ZNF750

Column: 41598_2019_38528_MOESM2_ESM.xlsx-Gene_List_forGO-P83V
Caption: Supplementary Dataset For Figure 2
Genes (112): ACTN4 AMELX ARHGAP10 ASPSCR1 BCR BMAL2 BRIP1 C2CD2 CCDC170 CCDC186 CCNJ CD244 CDK5 CHAC1 CLIP4 COPG2 CYP2A7 CYP4A11 DCAKD DDIT3 DDIT4 DDX43 DEPDC5 DNASE1 DSE DYNC2H1 EAF2 ERCC2 ERCC4 ERN1 ETV3 FERRY3 FGF23 FRG1 FRMD4A FUZ FZD9 GABPA GADD45G GNG13 GPR20 GPR21 GRB7 GRIN2C HAAO HNRNPCL1 HOOK1 IGSF1 IL2RB IRF1 JAM3 KCNJ6 KCNN1 KCNV2 KIR2DL3 KLF10 KRI1 LIG3 LILRB1 LRIG1 LRRC36 LY6D MAP4K2 MBTD1 MMP9 MORC3 MS4A6A MST1 NDFIP1 NEO1 NEUROD4 OVOL1 P2RY11 P2RY2 PECR PIK3R2 POLR1G POM121L2 PSCA PTBP2 PTMS PZP RALGPS1 RANGRF RLN2 RNF122 RNF146 RNF25 ROBO3 RPS6KC1 SAA4 SCN1B SLC16A6 SLC35D1 SLC9D1 SSX1 ST3GAL5 TAP1 TBC1D17 TMOD3 TONSL TOP3B TREM1 TRPM2 TUBA3C TYW1 UAP1L1 XRCC2 ZC3H13 ZNF140 ZNF667 ZXDC

Column: 41598_2019_38528_MOESM2_ESM.xlsx-Gene_List_forGO-P84V
Caption: Supplementary Dataset For Figure 2
Genes (109): ACSF2 AEBP1 ASH1L ASPHD1 ATF3 BMP2K C10orf95 C1QA CD302 CD80 CDK6 CELA3B CEP112 CERK CLDN6 CPN2 CRYBB2 CSTA CXADR CYP2A7 DDN DDX51 DNAAF1 DNAJB14 DNALI1 ELAC1 EPHA1 EXOC5 FA2H FADS2 FRG1 GABPA H2AC15 H2AC16 H2AJ H2AP H3C4 H4C5 HBG2 HMGA2 HMOX1 HNRNPUL2 HRC HSD3B1 HSPA6 IFI35 JADE1 KIAA0319L KIAA0408 KL KLF3 KLHL12 LRCH1 MAFB MAFF MAOB MC1R MCOLN1 METTL16 MORN1 MRC2 MYOZ1 NDNF NRBF2 NT5C OSTF1 PARP12 PDE6G PEAK1 PNMT PRDM14 PRRG2 PRRG4 PRSS22 QTGAL RAB2A RALGPS2 RBBP9 RECK RGR RHOH RLN2 RNF121 SACK1E SGK1 SGK3 SIK1 SLC20A2 SLC38A12 SLC9A8 SLPI SNAI2 SPINK4 SSR3 ST8SIA4 SULT1E1 TBL1XR1 TRIM48 TTLL1 TXLNG USP2 VSIG10 WDR62 XRCC2 XRCC4 ZBED8 ZBTB22 ZNF286A ZNF862

Column: 41598_2019_38528_MOESM2_ESM.xlsx-Gene_List_forGO-P85V
Caption: Supplementary Dataset For Figure 2
Genes (113): ACSBG2 ADTRP ANTXR1 APOC2 AQP7 AR ARHGAP44 ARMC6 ARRB1 ATP4B BDH2 BRINP1 C19orf73 C6 CASD1 CCL2 CD69 CEACAM6 CER1 COL6A3 COPZ2 CTSV CTSW DDIT3 DNMT3A EOGT ERMAP ETV3 FCN3 FCRL2 FEM1C FER FHOD3 FOSL1 FRMD8 GALNT12 GID4 GPC3 GPHN GPN2 GPRASP1 GTF2H4 H2BC3 HGSNAT HIPK3 HMOX1 HP IFI6 IGLL1 IMPACT INHBE ITGA10 KIF1C KIFAP3 KIR2DL1 KLRC4 KRT7 LCP1 LGALS13 LIG4 LILRB1 LIMD2 LRCH1 LZTR1 MAGEA11 MFSD11 MYCT1 MYL12B NOD2 NR1H3 NT5M NTAN1 NTHL1 OR10H1 PADI2 PARD6A PCDHB1 PCOLCE2 PHEX PLA2G10 PSG9 PTK6 RAC3 RANBP17 RNASE1 RNASEH2B RNPEPL1 ROCK2 SAMD4B SECISBP2L SH3TC1 SLC35E2B SNAPC2 SNCG SOCS7 SPTBN2 SSBP3 SSX3 SULT1E1 TCTA THNSL1 TLR2 TONSL TRMT2B UBIAD1 VEGFC VGF XAB2 XPNPEP3 XRCC2 ZBTB17 ZNF652 ZNF669

Column: 41598_2019_38528_MOESM2_ESM.xlsx-Gene_List_forGO-P86V
Caption: Supplementary Dataset For Figure 2
Genes (111): ABCA7 ABCC8 ABCD1 ADM AKR1C2 ALG9 AMOT ANGPT4 AP1S1 AQP7 ASB9 ASH1L ATF3 B3GNT4 B9D2 BHLHE41 C10orf88 CAPG CAPN15 CBX4 CCL14 CCL20 CGA CPN2 CTSK CYB5R2 CYP2A7 CYP2C19 DCUN1D2 DDB2 DEF6 DSG3 EDN1 EIF5A ETV3 FKBP10 FKBP5 FLRT3 FOXP3 FPR3 GABPA GAPDHS GJA5 GRIK3 GRK5 H4C6 HGSNAT ICE2 IFT122 IGFALS IGSF1 IL12A IL17RA IRX4 KHK KIR2DL3 KL KLC2 LBH LDHB LILRB5 LRP5 LRRC3 MAFF MAPK12 MFSD11 MLLT11 MTHFD2L NAGLU NDRG1 NKAPD1 NPIPB15 NR1H4 NUAK1 OBP2A PDP1 PDZRN3 PEX13 PFDN1 PLCB3 PPP3R1 PPP5C QSER1 QTMAN RBMS3 RCAN1 RGS2 SACS SHH SLC17A6 SLC35E2B SLC39A1 SLC39A7 SPX SREBF2 SSX1 STARD3 STRN4 SYP TAF15 TMOD3 TNFSF9 TNNT2 TRAPPC13 TUBA3C UBD VGF VPS53 XPNPEP3 ZFYVE9 ZNF592

Column: 41598_2019_38528_MOESM2_ESM.xlsx-Gene_List_forGO-P87V
Caption: Supplementary Dataset For Figure 2
Genes (108): ACTR8 AGPAT3 ALDH3B2 ALLC AQP7 ASPN ATAD3A BAG4 BBS7 BTBD7 C11orf16 C1D CACNG5 CAMTA1 CASP4 CCDC121 CDON CPN2 CST2 CYP2C19 DDIT4 DEPTOR DHX57 DOC2A DRD5 EGR1 EHF ENTPD5 ETV3 FBXL2 FBXO22 FLT4 FRMD8 FZD9 GAN GDF15 GHRHR GK GKN1 GLUD2 H2AC15 H2BC17 H3C4 HBG2 HSPA6 HYAL2 IFI27 IGSF1 IL17RB IL32 IRF9 ISG20 KLF6 KLHL7 LGALS9 LMCD1 MARCKS MST1 MTMR12 NIPAL2 NMRK2 NR1D2 NRSN2 NUAK2 OBP2A P2RY14 PAGE1 PC PCDHB6 PHEX PIP PLA2G10 POLR3D PPOX PROS1 PRR15L PSG4 RASA2 RGS2 RNF31 RPGR SCIN SERPINI2 SLC13A4 SLC25A37 SLC39A9 SLC46A3 SLC6A9 SLC8B1 SOBP SPINK4 SREK1IP1 SSX1 STAB2 STAG3 SYBU TCP11 TESC TMOD3 TRPM2 TUBA3C TULP2 USP21 WFDC2 ZBTB48 ZNF134 ZNF37A ZNF696

Column: 41598_2019_38528_MOESM2_ESM.xlsx-Gene_List_forGO-P88V
Caption: Supplementary Dataset For Figure 2
Genes (112): ADGRE5 AKR1C1 AKR1C2 AP1S1 AQP8 ARID4A BAHD1 C3 C4BPB C6orf15 CDC42EP1 CDK5RAP2 CEBPA CETP CHMP6 CLEC2B CNNM3 CRIP1 CXADR CYP1A1 CYP2A7 DDIT3 DOCK1 DUSP8 EGR3 ELF3 FAM53B FILIP1L FOS GARRE1 GDPD2 GJC1 GNE GPD2 GPRC5A GTPBP2 GUF1 H2AC17 HEMK2 HSF4 IFIT1 IFT20 IGFALS INHBE IRF1 KCNJ10 KLF3 KRABD4 KRTAP5-9 LHX2 LIAS LMAN1L LMCD1 LRFN4 LRIG1 MAFB MAFF MAGEA10 ME2 MFSD11 MUC2 MXI1 NCSTN NET1 NUAK2 OAS3 OXTR PDGFRB PHEX PLA2G10 PLEK2 PMP22 PPIH PPM1E PPP1R37 PRODH2 PRR15L PRRG2 PRSS53 PSKH1 R3HDM2 RANBP6 RGS17 RGS2 RIGI RPRM RPS6KC1 SCML2 SCN1B SDC4 SGK1 SLPI SPAG4 SPINK4 ST3GAL4 STAG3 TCEA2 TKFC TMEM121 TMEM185B TMEM268 TMEM94 TRAF5 TXNIP UGCG ULBP2 VIM WNT5B XPNPEP3 ZIC1 ZNF557 ZSCAN5A

Column: 41598_2019_38528_MOESM2_ESM.xlsx-Gene_List_forGO-P89V
Caption: Supplementary Dataset For Figure 2
Genes (112): ADAM11 APOBEC3B APPL1 ATF3 ATG2A BCL3 BEGAIN BMP4 BMP5 BPNT2 BTNL2 C1orf159 C1orf56 CAND2 CASP4 CCDC170 CCNG2 COPZ2 CYP2A13 CYP2C19 DTX4 DUSP7 EEF1AKMT3 EFCC1 EML4 ENO3 EXOC5 FEM1B FER FLVCR2 FNBP1L FOXRED2 GDF1 GINS4 GMFG GMIP GPATCH3 GSDMB GYS1 H3C2 HES2 HLA-DPB1 HMOX1 HNRNPCL1 HNRNPH1 HOXA5 HOXC8 HRC HSPA6 IFI6 IFT81 IGSF1 KLC2 KRT31 LILRB1 LIN7A LRRC8E MAGEL2 MCAT MEIS1 METRN MLXIP MROH7 NME6 NOD1 NR1H3 OASL OPA3 PAQR6 PCDHB12 PDIA3 PIM2 PLEKHB1 PRB3 PRELID3A PRKAR1B PRR4 PTGER2 PTK6 RIGI RPRM RPS4Y1 RWDD3 S100A1 SDAD1 SERHL2 SH2B3 SKIL SLC16A6 SLC22A4 SLC25A20 SMYD5 SNAI2 SPRYD7 SSTR3 STARD13 STMN3 SUN2 TDRD1 TESC TRAPPC13 TTC12 TYW1 VGF XRCC2 ZFP30 ZNF248 ZNF253 ZNF385D ZNF44 ZNF442 ZNF606

Column: 41598_2019_38528_MOESM2_ESM.xlsx-Gene_List_forGO-P90V
Caption: Supplementary Dataset For Figure 2
Genes (112): AHCTF1 ALS2CL ANXA1 ARHGAP45 ARHGEF17 ART1 ASB7 ASIC2 BAG4 BCL7A BCOR BICD1 CAPN15 CDH18 COL19A1 CPAP CPLX3 CRIP1 CRYBA2 CSNK1E CTRB2 CUEDC1 CXCR2 CYP21A2 DNAAF1 DRICH1 DUSP5 FAM117A FBXL6 FERRY3 FKBP5 FLT4 FRMD8 FURIN GGTLC1 GJA1 GLB1L2 GREB1 GSTA4 HECTD4 HMGA1 ID2 IFI6 IFT122 IL17RA IL23A IPO13 KCNC4 KCNE2 KDM7A KRT7 LARGE1 LMNB1 LRRC17 MAFF MAPK8IP3 MBTD1 MFAP4 MXRA8 MYL5 NFE2L3 NLRP2 NOD2 NPY5R OLFML3 OTUD3 PBX2 PDIA3 PKDREJ PLA2G2D PLEKHO1 PLG PPP6R1 PRB3 PRKX PRL PRSS21 PURG RFXAP RGS2 SATB2 SCML2 SERTAD2 SH2B3 SIDT1 SLC27A6 SMARCD3 SMU1 SOAT1 SOCS7 SOS1 SP140L SRCAP STMN3 STX17 TAGLN TCTA TFAP4 THAP9 TMPRSS2 TONSL TPM4 TUT1 TXNIP UBQLN3 USP46 USP6 VCAM1 WDR46 ZBTB10 ZNF253 ZNF675

Column: 41598_2019_38528_MOESM2_ESM.xlsx-Gene_List_forGO-P91V
Caption: Supplementary Dataset For Figure 2
Genes (106): A4GALT ABHD8 ACADS ADAM15 ADGRE1 ADM ALS2CL APBA1 ATAD3A AVPR1B BAX BICDL1 BMAL2 BMP4 BPHL CA7 CCL4 CCNE2 CELA2B CELA3B CERS4 CHPF CLK1 CNOT3 CRABP1 CRISPLD2 CTDSP2 CYP2A7 DNAI4 DSE ERG EVC FAM184A FOXRED2 GABPA GABRQ GOLIM4 GREB1L H2AC15 HBG2 HDAC4 HSF4 HSPA6 HTT HYAL2 IRAK3 KEL KLHL1 KLK1 LARS1 LCN1 LHB LMNB1 LTBP2 MAP3K5 MAPK8IP1 MEGF6 MEPE MFSD11 MLH3 MOGS MYBPC3 NCAN NFKB2 NLGN3 NRSN2 NTF3 OR1D2 PARD6B PCDHB6 PHC2 PLAC8 PMCH PODXL PRAMEF11 PRICKLE3 PRKACA PSCA PTPRG RAB27B RFPL2 RNPEPL1 RPS6KC1 SERHL2 SLC15A2 SLC17A5 SLC35H1 SMAD4 SMU1 SPEF1 SSBP3 STARD8 STK16 TMEM115 TP53 TRAF6 TRPV1 TSPYL2 UNC119 WHR1 YIPF5 ZNF155 ZNF324B ZNF407 ZNF74 ZSCAN32

Column: 41598_2019_38528_MOESM2_ESM.xlsx-Gene_List_forGO-P92V
Caption: Supplementary Dataset For Figure 2
Genes (109): AKAP4 AMELY ANKEF1 ANKRD10 AP1S1 APOBEC3B AQP3 CACNA1H CD79B CETP CFHR5 CORO1A CRABP1 CSNK1G1 CXADR DCAF10 DYNC2H1 EMD ERF EXOC5 FGF6 FHIP2B FNBP1L FOLR3 FOXH1 FRMD4A GAB1 GDF15 GDF5 GINS4 GLI3 GNRH2 GPC1 HLA-B HNRNPCL1 HSD17B14 HSPA6 KCNA5 KIFAP3 KIR2DL3 LILRA4 LMNB1 LY6D MAP3K2 MAP3K6 MAPKBP1 MC3R MED14 MNMIP1 MPP1 MST1R MYBBP1A MYH2 NCLN NRAP NYX PCDHB13 PCDHB6 PCYT1A PDE1B PDLIM3 PECR PELP1 PLEKHA6 PMAIP1 PNMA3 PPP1R13B PPP2R2B PRB3 PRPF39 PRTN3 PSPH RANBP1 RASAL1 RFTN1 RGS2 RNF141 RPRM RTL10 S100A8 SAG SALL1 SCYL2 SLC2A8 SLC52A1 SLCO3A1 SMARCD3 SMPD2 SPINK4 SPO11 STIL STK16 SYT17 TMPRSS3 TNIK TNNC1 TOM1L2 TOPORS TRAF3IP3 TRAF6 TRIM48 TRPM8 TUBA4A TXNIP YRDC ZC2HC1A ZNF16 ZNF652 ZRSR2

Column: 41598_2019_38528_MOESM2_ESM.xlsx-Gene_List_forGO-P93V
Caption: Supplementary Dataset For Figure 2
Genes (111): ABCD1 ABHD4 ACE AKR1B1 AMOT AOC1 APBB3 ARHGAP33 ATAD3A ATP6V1B1 BDH2 BHLHE41 BRIP1 C19orf73 C1orf105 CAMTA1 CCL14 CCT6B CD34 CHIC2 CHST12 CLN3 CPAP CYP1A1 CYP2C19 CYP4F2 DDIT3 DDX43 DEF6 DPF1 DRC8 DUSP5 DUSP7 DYNC2I1 ELL2 EPHX2 EVPL F3 FAAH FAM174C FOXH1 GABPA GLB1L2 HAAO HAMP HBG2 HDAC7 HERC4 HHLA1 HMOX1 HNRNPH1 HOXB3 HSPA1L IFT122 KANSL3 KAT2B KIAA0513 KIF18A KLHDC10 KLHL12 KLK8 KRT9 LILRB4 LIN7A LYPLA2 MAP3K14 MNS1 MOGAT2 MSANTD2 N4BP3 NCBP3 NOCT NPM3 NUPR1 NYX ODAM OSGEP PGGT1B PGM1 PRB3 PSMB8 PTK6 PTPRG PTPRM RDH8 RIMS2 RP2 SDAD1 SEMA3A SEMA4A SLC27A6 SLC29A3 SLC5A1 SLC6A14 SLCO4C1 SNAPC5 SPAG11B STX17 TBC1D2B TEAD3 TNS4 TRAPPC13 TRIM45 TUBA3C TUT1 TXNIP TYK2 WDR76 WHR1 ZNF184 ZNF273

Column: 41598_2019_38528_MOESM2_ESM.xlsx-Gene_List_forGO-P94V
Caption: Supplementary Dataset For Figure 2
Genes (107): ACSBG2 ANXA1 AP1S1 ARB2A ARRB1 ATP6V1F BCL6 BMERB1 C1D C4BPB CCL4 CD3D CDC37L1 CHST7 CRYGD CYP2C19 CYSLTR2 DBR1 DCAKD DDX51 ELF2 ELL2 FGF22 GDF15 GJA1 GK GPR27 GRB7 GRK3 H1-0 H1-3 HAAO HAUS2 HEYL HIRA HMGCS2 HMOX1 HNRNPCL1 HSF2BP HSPA6 IL6R KRT13 LEFTY2 LGALS9 LZTFL1 MAFB MAGEH1 MBTD1 MEX3D MFAP3 MOCS3 MT3 NAV2 NDUFAF1 NECAP2 NEK11 NOS2 NTSR2 NUAK2 OVGP1 PCDHB13 PHKA1 PLEK2 PLLP PODXL POLR1B PRDM11 PSCA PSG4 QSER1 RAB11FIP3 RAPGEFL1 RBBP9 RIGI RNF17 S100B SEC24D SIPA1 SLC12A3 SLC16A6 SLC26A2 SLC30A3 SLC6A14 SLC6A7 SNAI2 SNCG SP1 SPAG16 SSBP3 STAG3 STIL TAC3 TEP1 TESMIN TEX14 TGFB2 TMPRSS5 TNFSF9 TNIP1 TPM3 TRIM21 TSPYL2 TUBAL3 TXLNA WBP11 ZNF629 ZNF701

Column: 41598_2019_38528_MOESM2_ESM.xlsx-Gene_List_forGO-P95V
Caption: Supplementary Dataset For Figure 2
Genes (109): ABCA4 ABHD8 ACTL7B ADAM21 AGPS ARHGEF1 ARRB1 ASB7 ATP2B4 ATP6V1B1 BBOF1 BET1L C1D CBLN1 CD55 CEMIP CEP135 CGA CLIP3 CLK3 CPA2 CPN2 CRIP1 CST6 CTRB2 CYP2C19 CYP2J2 DCAF17 DDX51 DNAI4 DYNC2H1 ELL2 EPAS1 EPHX2 ERCC8 FAM53B FBXO17 FBXO46 FKBP5 GABRR2 GAREM1 GCA H1-3 HAO2 HSD11B2 HSPA6 IFIH1 IP6K2 IRF9 ITGA5 KRT3 LARS1 LMX1B LTF LY6G6C MAFB MAFF MBTD1 MFSD11 MOSPD3 MST1 MT3 MTERF1 MYL1 NALF2 NAMPT NDRG1 NLRX1 OCA2 PATJ PCDHGA1 PIAS4 PLEKHG6 PPM1H PRB1 PRG2 PRR7 PRSS1 PTK6 PTMS RABGGTA SCML2 SCYL2 SERPINB8 SGK3 SH2B3 SKP2 SNAPC5 SPACA9 SPINK4 SPRY4 SYBU TAP1 TASL TDRD1 TG THSD4 TM4SF20 TP53TG5 TRIM36 TSSK2 TTC12 TUBA4A USP20 ZCCHC10 ZFHX3 ZNF253 ZNF273 ZNF304

Column: 41598_2019_38528_MOESM2_ESM.xlsx-Gene_List_forGO-P96V
Caption: Supplementary Dataset For Figure 2
Genes (113): ABCD1 AIRIM AKAP4 AKR1B10 AKR1C4 APBA3 APBB1IP APOC1 APOD ARHGAP11A ARHGAP44 ASB9 ATP6V1F BACE1 BATF3 BICD1 BLTP3B BPGM C11orf68 CAPN5 CCL13 CELA2B CHST10 CLEC7A COL9A2 CPT1A CSNK1G1 CYP2A13 CYP2A7 CYP4A11 ELMO3 EYA1 F3 FGL1 FOXJ2 FRMD8 FXYD7 GADD45G GAREM1 GDPD2 GNB3 GRB7 GSG1 H1-3 H3C2 H4C5 HBG2 HDHD3 HPSE ID1 ID2 IL15RA JAKMIP2 KCNJ3 KLK11 KRT20 LAMB3 LMNB1 LRP4 MAFB MALL MCOLN3 MICAL2 MST1 OSGIN2 PCDHA9 PCSK1N PLEKHM1 PNLIPRP2 POU3F4 PPP2R2B PRAMEF11 PSG4 PTGS2 PTPRE QSOX1 RABGAP1L RAPGEF3 RASSF2 RBBP9 REEP2 REST SDAD1 SERPINA3 SKA1 SLC16A6 SLC47A1 STIM1 STK16 STRA6 SV2A SYNM TAB1 TAC3 TMEM53 TNNT3 TPPP TRAF2 TRPV1 TUBA3C TUT4 VWA7 WNT2 WNT7B XAF1 ZC3H3 ZNF124 ZNF16 ZNF189 ZNF286A ZNF318 ZNF44 ZNF696

Column: 41598_2019_38528_MOESM2_ESM.xlsx-Gene_List_forGO-P97V
Caption: Supplementary Dataset For Figure 2
Genes (109): ABCG4 AKR1C2 AMIGO2 API5 ARFGAP1 ARHGEF6 ATF3 AXL BAG4 BCR BICD1 BMERB1 C10orf88 C2 C3 CACNA1H CCL17 CFD CGA CHST2 CYP1A1 CYP2A7 DAO DDIT3 DET1 DOHH DRICH1 ECH1 EGLN1 EGR3 ETV6 FGF2 FIRRM FOSL1 GABRB2 GALNT11 GAN GCNT1 GTF2A1 H3C2 HLA-DRB1 HMOX1 HSD17B6 IFNA16 IMPACT INKA2 INO80B INPP5E KLF11 KLF2 KLHDC10 KLHL12 KRT13 LGALS9 LIM2 LOXL1 LPGAT1 LRCH1 LRRC42 MAFB MALL MEFV MKRN3 NAT9 NDRG1 NRBF2 OPA3 PAX5 PCDHB13 PDIA3 PGAP1 PLEKHM1 PRAMEF11 PRTN3 PTMS RAD51B RAPGEF5 REPS2 RGSL1 RUNDC3A SAMHD1 SCYL2 SLC1A7 SLC6A13 SLCO3A1 SMPDL3B SOCS7 SOS1 SOX21 SSBP3 STAT5A STX17 TBC1D2B TELO2 TENT5A THTPA TIAM1 TJP3 TMOD3 TNFRSF10D UBXN8 WDCP WNT10B ZG16 ZKSCAN8 ZNF253 ZNF407 ZNF44 ZSCAN5A

Column: 41598_2019_38528_MOESM2_ESM.xlsx-Gene_List_forGO-P98V
Caption: Supplementary Dataset For Figure 2
Genes (110): ADCY6 AKR1C4 APOBEC3C AQP7 ARHGAP45 ARNT2 ASPSCR1 ATP13A2 ATXN7L3B BAG4 BEND5 BORA C1D CD8A CEACAM6 CEBPA CENPC CIDEB CLCN5 CLCN6 COBL CSNK1E CSTA CXCR2 DDX51 DNAJC17 DNASE1 DUSP2 EGR1 EPB41L5 EPHA4 ERCC4 ETV3 EXOC5 EXPH5 FAM124B FERRY3 FGD1 FNBP1L FOSL1 GEM H3C2 H3C4 H3C8 H4C8 HDAC5 HOOK1 HP HSPA6 ID1 ID2 IFNA16 IL10RA INCENP KLK6 KLRB1 LGALS9 LPGAT1 LY6G5C LZTFL1 MAST3 MEIS2 MTNR1B NBEA NHERF2 NKAIN1 NREP PCDHB12 PDIA3 PIGZ POLR1G PPP1R2C PRB3 PRDM11 PRKAG2 PRR36 PRRG2 PSPH RASSF2 RECQL RGS17 RHOB RNF186 RPS6KA5 SCML2 SFTPD SGK1 SKA1 SLC14A2 SLC39A7 STC1 STX1A SUMO4 TAAR5 TBC1D2B TGFB1I1 THNSL1 TMUB2 TNNT2 TRIM58 TRIP10 TUBA3C TXNIP UPP1 WDR7 WNT8B ZC3H12A ZNF286A ZNF302 ZSCAN2

Column: 41598_2019_38528_MOESM2_ESM.xlsx-Gene_List_forGO-P99V
Caption: Supplementary Dataset For Figure 2
Genes (114): AASS ABCG1 ADAM29 AKAP12 AP1S2 ASPHD1 ATF3 AZU1 C1orf56 CASP8AP2 CCDC186 CEACAM4 CEMP1 CETP CFH CLDN9 CLSTN2 COL4A5 CRYBG3 CTSZ CXADR DNAJC17 DNALI1 DZANK1 ENC1 FAS FCMR FGF16 FKBP5 FLT4 FMO4 FRMD4A GAB2 GAMT GDF15 GFOD1 GFRA3 GJC1 GLTP GNA14 GNAT2 GPR18 GRB7 GRM8 GTF2A1 HOOK1 HSPA6 ID1 IFT88 IKZF4 IRF9 KCNK15 KDM3A KIF1C KIFAP3 KLHDC10 KLHL27 KREMEN2 LAMB3 LMBR1L LPXN LYZ MAFB MEX3D MTNAP1 NDRG4 NREP NSMF NUAK2 ODF2 OPN3 OVGP1 PADI2 PDZD7 PEAK1 PER3 PIGL PIGN PLA2G2D PLAC8 POLA1 PPARG PPP1R10 PTGER2 PTPRU RAB40A RASGRF1 RELA RPAP2 RRAGB SCML2 SCYL2 SFT2D2 SLC14A2 SLC22A14 SLC25A4 SLC25A40 SLC26A2 SP1 SSBP3 SSR3 TAGLN TANC2 TAP1 TBC1D2B TBKBP1 TDRD1 TGFBI TP53I11 TRPM2 TRPM4 YJU2 ZNF350 ZNF675

Column: 41598_2019_38528_MOESM2_ESM.xlsx-Gene_List_forGO-P100V
Caption: Supplementary Dataset For Figure 2
Genes (117): ANKMY2 ARNT2 ARTN ATF2 BAG2 BHMT2 BIK BTBD2 BTK C1GALT1 C5 C5AR2 CD177 CDC14B CENPC CERK CGA CHAC1 CINP CLDN15 CLGN COL9A3 DCAF16 DEGS1 DNASE1 DPY19L1 ELL2 ETV3 FCRL2 FXYD5 GABRD GAMT GCHFR GDF1 GLB1L2 GNE GPR3 GPR37 GRIP1 H3C2 HHLA1 HMOX1 HOXB9 HSD17B11 IMPA1 KIF1A KLF10 KRT24 KYAT1 LETM1 LGALS9 LIMA1 LIN7A LMO2 LY6G5C LYPLA2 MAP3K2 MAPRE2 MC3R MCOLN1 MGAT2 MOK MORN1 MVP MYF5 NBEA NDRG1 NR4A1 ORAI3 OVOL1 OVOL2 P3H1 PANK3 PDK1 PGGT1B PGPEP1 PGR PIP5K1A PLCB3 PPM1E PPP6R1 PRKAG2 PRPS1 PRSS22 PSG5 QPCT RAB3IL1 RFTN1 SACS SCHIP1 SH2B2 SH2B3 SKA1 SLC22A4 SLC39A1 SLC66A2 SMARCD3 SMG9 SMU1 SOBP SP1 SPX SRC SSTR4 SSX1 STX2 TGM1 TIMP4 TNNC2 TOP3B TRIM25 TTC28 TTC33 WASF1 XRCC3 ZEB1 ZNF672

Column: 41598_2019_38528_MOESM2_ESM.xlsx-Gene_List_forGO-P101V
Caption: Supplementary Dataset For Figure 2
Genes (108): ACTL8 ARRB1 ASB7 ATAD3A ATAT1 ATF3 B3GALT4 BAX BTG3 C11orf71 C1orf35 CAMKMT CCDC186 CD96 COPZ2 CPM CRYBA1 CTSG CXADR CYP2A7 DCLRE1A DCP1A DDIT3 DNAAF11 DNASE1L2 DRICH1 DTX4 EIF4EBP2 ELL2 ENTREP1 EVX1 FAM135A FAM184A FGF16 FICD FLRT1 FOLR3 G0S2 GK GMPR GRK2 H3C8 HHEX HMOX1 HOXC11 HOXD12 ID1 IFI27 IFIT1 IL4R JUN KCNF1 KIAA0513 LARP6 LIN28A MAD1L1 MAP2 MAP3K5 MTHFSD NDRG1 NPIPB15 NUAK2 NUDT18 NUP42 NUPR1 OSMR P4HA1 PDIA3 PIGL PLCD1 PMCH PPIP5K2 PPOX PRPH RELA REST RIPPLY3 RNF121 RPRM RREB1 SECISBP2 SLC25A20 SLC2A10 SLC5A7 SOX3 SSBP3 SSUH2 SSX1 ST8SIA4 SUMO4 SYNGR4 TFAP4 TH TRAIP TYW1 ULBP1 VASH2 WDR19 WDR62 ZBED8 ZC3H12A ZFC3H1 ZFTA ZMYM1 ZNF253 ZNF350 ZNF557 ZNF586

Column: 41598_2019_38528_MOESM2_ESM.xlsx-Gene_List_forGO-P102V
Caption: Supplementary Dataset For Figure 2
Genes (110): ACSBG2 AKR1C4 ANP32A AOX1 BDH2 BPGM C1orf35 CARMIL1 CCL17 CDC42SE1 CEBPA CPM CUEDC1 DCHS2 DEAF1 DMXL1 DNALI1 EFNB1 EGFL7 ENTPD7 EPN1 FAN1 FSTL1 FURIN GABRQ GARRE1 GDF15 H2AC17 H4C6 HIVEP1 HLX HMOX1 HPD HSPA6 IFNA16 IRX4 JMJD4 KCNK15 KIF15 KIZ KLF10 KRT12 KRT23 KRT83 LIG4 LIN28A LMNB1 MAP3K1 MAP3K10 MAP3K6 MEP1B MEX3D MITF MSANTD2 MYL7 NALF2 NCOR1 NEK9 NFKBIA NFKBIE NTF3 ONECUT2 OPA3 PAN2 PBX1 PCDHB13 PCSK1N PDGFA PEAK1 PER3 PGM1 PIM1 PIP5K1A POLH PPP3R1 RASGRP1 RCBTB1 RELB RPS4Y1 S100A8 SH2B2 SH2D4A SIX3 SLC16A6 SLC26A2 SMARCC2 SNTA1 SNUPN SRPX SSR3 SSTR4 STAG3 STK16 SYT17 TAF15 TBL1XR1 TCTN2 TNFAIP3 TRMT2B TRPM8 ULBP2 USP21 WFDC2 ZIC3 ZMYM6 ZNF177 ZNF324B ZNF573 ZNF768 ZNF816

Column: 41598_2019_38528_MOESM2_ESM.xlsx-Gene_List_forGO-P103V
Caption: Supplementary Dataset For Figure 2
Genes (114): ABCD1 ACBD4 ADAMTS6 AKR1C2 ALOX12 AP1S1 ASIC3 ATP1B2 AZGP1 B3GNT2 BDH2 BEST2 BHLHE41 C1D CALML3 CCNA1 CDK5R2 CDON CGA COL19A1 CSHL1 CYP26A1 CYP2A13 DDX52 DNAJC17 DUSP5 EFCC1 ENTR1 EPN2 ETAA1 FGF23 GABRR2 GFRA4 GUF1 H2AC17 H4C6 H4C8 HBG2 HDAC11 HIVEP1 HNRNPCL1 HOXD12 HP HPSE2 ITM2C KIR2DL3 KLF10 KRABD4 LILRB1 LMNB1 LTA MAFB MAP3K6 MECOM MFGE8 MTSS2 NAGLU NALF2 NKAPD1 NNAT NUAK2 OAS3 OPTN PADI3 PFDN1 PFKFB4 PGAM2 PIM1 PIP5K1C PLAC8 PLPPR1 POLH PPFIA2 PPP4R2 PTK6 PVALB QSER1 R3HDM2 RGS20 RNF43 RPAP2 S100A8 SCML2 SCN2A SERPINA3 SIDT1 SLC22A2 SLC30A10 SLC37A1 SLC6A1 SLC6A14 SLC9A2 SLCO5A1 SNCG SOS1 SSNA1 STAG3 STK16 STMN3 SULT4A1 SUMO4 SUV39H2 TAF13 TGFBR2 TMSB15A TRAF1 UBE2W ZMAT5 ZNF26 ZNF324 ZNF358 ZNF747 ZNF780B ZXDA

Column: 41598_2019_38528_MOESM2_ESM.xlsx-Gene_List_forGO-P104V
Caption: Supplementary Dataset For Figure 2
Genes (111): ABHD17B AGO3 AKR1B1 AMOT AMT ANKMY1 ANKRD2 AP5Z1 APOBEC3C BAG4 BRINP3 C11orf16 CATSPERZ CCR8 CDX2 CEBPA CHST2 CHST5 CLEC4A CRNN CSRP2 CYP2A7 DEF6 DENND2B DEPTOR DLST DNAI4 ENTPD5 EPB41L5 FUZ FZD4 GDF15 GDPD3 GNG3 GPR27 GSTM5 GTF2H4 H1-2 H1-3 H4C6 HBG2 HMGA1 HNRNPCL1 HP IGFBP6 IP6K2 KCNB1 KCNV2 KIR2DL3 KLK5 KRT13 KRT17 LDHB LGALS13 LGALS9 LONRF3 MECOM MORN1 MS4A12 MYH6 MYH7 NCALD NDST2 NREP PBX2 PCDHGA10 PDE9A PEX13 PHOX2A PIGZ PIP5K1A PLEKHF1 PRKAB2 PTPRG PYY RASL10A RECQL4 RNF31 RPE SCMH1 SCRG1 SERPINF1 SKA1 SLC4A8 SPSB1 SRBD1 SSBP3 STIL SULT4A1 TENT5A TFF2 THNSL1 TKFC TMEM127 TMOD3 TMPRSS11D TNFRSF8 TPRA1 TPSAB1 TRIM48 TRMT2B TULP1 UPF3A VSIG10 WDR25 WDR76 WHR1 ZG16 ZNF136 ZNF329 ZNF343

Column: 41598_2019_38528_MOESM2_ESM.xlsx-Gene_List_forGO-P105V
Caption: Supplementary Dataset For Figure 2
Genes (113): ACVR2A ADAM21 AHCTF1 AKAP5 AMPD1 ANXA1 AP4M1 APOD ATF3 BPGM C21orf91 CCDC170 CCR8 CHAC1 CLSTN2 CNN1 COL19A1 CRELD1 CSF1R CTSV DDIT3 DNAI1 DNAJC12 DNASE1L3 DUSP7 EDEM2 ELP3 EMD ENPP1 ETV3 F3 FBXO40 FGD1 FGL1 FOSL1 FXYD5 FXYD6 GDF15 GFAP GK GSC2 H2AC15 H2BC21 H4C8 HAUS2 HERPUD1 HLA-F HNRNPCL1 HOXC11 HPSE HSPA6 INPP1 KIAA0513 KLHL12 LRP5 LRRC23 MALL ME3 METTL16 MYBBP1A N4BP3 NALF1 NDE1 PGPEP1 PHEX PLPP2 PPP4R2 RNASEL RPE RPS6KC1 SCG2 SECTM1 SEMA4A SERPINA3 SERPINA5 SLC16A6 SLC35H1 SLC52A1 SLC6A14 SLC6A9 SLCO3A1 SLCO4C1 SMU1 SPG11 ST6GALNAC2 STAG3 SYNM TCF15 THBS2 THBS3 TMCO6 TMOD3 TRMT2B TRPM4 TYW1 UFSP2 ULBP2 USP2 VPS13A VPS8 WDR5B WHR1 XIAP XPNPEP3 ZBTB25 ZBTB32 ZNF264 ZNF266 ZNF273 ZNF302 ZNF44 ZNF573 ZNF592
